Paper: PMC9982071
Gene lists read by software from the paper's tables and supplementary files (Rummagene). Names were converted to human gene symbols, whatever the organism studied; row order is not kept.

Column: sxac090_suppl_supplementary_tables.xlsx-Table_6-Identifier
Caption: identified 8955 genes significantly differentially expressed ≥2-fold between at least 1 pair of conditions (**Supplemental Table S1**)  Click here for additional data file
Genes (245): SDC4, FTL, ANPEP, SH3RF2, ACADSB, DGAT1, EPHX1, NAT1, FABP1, CDHR3, APOB, CES1, HOGA1, UGT3A1, TFF1, SLC19A3, TTR, ADH1B, ALDOB, FGA, FAM9A, LGALS3, SAA2, GSTA2, HSD17B6, LRRC31, APOH, LBP, HHLA2, IDI1, FAM151A, PLA2G12B, CMBL, F13B, BEX1, SULT1B1, FMO5, F7, SERPINF2, LCT, APOA4, SLC27A2, ORM1, ACSL5, AKR1D1, FTCD, SLC2A9, MAT1A, PAH, HGD, TMPRSS2, GPD1, HABP2, FOXA1, UGT2A3, C1S, UNC5CL, ALDH8A1, CRB3, ANXA4, SERPINA5, SLC47A1, SLC15A1, PALMD, ABCG8, COBLL1, PRSS3, ABCA1, HKDC1, AMN, MUC13, ACE2, HPGD, BAAT, HPX, VTN, NNMT, ANGPTL3, TMIGD1, ITPKA, GHR, UGT2B10, SLC2A2, PCBD1, RNF128, CYP2B6, ASGR2, SLC39A5, SERPINA4, AKR1C3, RGN, SDC1, IL1RAP, TNFSF14, IDH1, HMGCS2, PTGR1, MOGAT3, UGT2B7, FZD5, LIPH, CYP19A1, GJB1, APOA2, PLA1A, SULT1E1, PRR15, CFH, C11orf86, ACSL1, CYP2C18, CREB3L3, SLC22A1, ALDH2, CFB, CAT, GSTA1, ST6GALNAC1, CIDEC, PDZK1, TRPV6, CPN1, AADAC, MEP1A, SLC51B, TMPRSS6, IGSF1, SLC5A11, SLC17A4, ACOX2, GOLT1A, DGAT2, CYP27A1, TMT1B, DEFB1, REEP6, SI, FGFR4, EXOC3L4, HNF4A, GC, C1orf210, GAMT, SERPINA10, KNG1, HNF1A, C2orf72, C8B, IGSF23, NPC1L1, C6, SERPINE1, TDO2, FGG, CPB2, CYP3A5, VIL1, MBL2, AKR1C1, HDHD3, HSD17B11, SLC26A1, SLC39A14, THRB, APOC3, ALB, PROZ, C3, SLC25A18, LRG1, GPX3, APOE, AGMAT, SMLR1, CUBN, A1CF, MAOB, ABCC6, SLC22A9, MSMO1, APOF, LAMB3, C8A, GCNT4, ANKS4B, FMO1, RASEF, CD302, GLTPD2, MPC1, PNPLA3, ARL14, DUSP9, SGK2, AFM, F10, C4BPB, CYP2C9, ANXA13, UPB1, FGB, AKR1C2, F2RL1, MOGAT2, HAO2, DDC, TMEM82, APOA1, AK4, SULT2A1, GPX2, EHHADH, SAA1, HPD, ALAS1, CFTR, C5, SLC6A19, LIPC, SORD, HP, DECR1, KLB, CLDN2, CPS1, ACMSD, HPR, GLYCTK, RBP2, SERPINA7, DIO1, TMEM207, SLC22A3, TST, APOC1, ADI1, LAD1, IYD, ECHDC2, ITIH1, UGT2B4, NR0B2, SLC1A1, MFSD6L, FETUB

Column: sxac090_suppl_supplementary_tables.xlsx-Table_9-Identifier
Caption: identified 8955 genes significantly differentially expressed ≥2-fold between at least 1 pair of conditions (**Supplemental Table S1**)  Click here for additional data file
Genes (147): CDKN3, CCP110, CENPE, POLD1, RAD51AP1, ASF1B, CDC25B, PRIM2, PMS2, MCM6, TFRC, EXOSC8, NUP107, RPA2, ORC2, CHEK1, SPC24, SSRP1, CDKN2C, MXD3, CSE1L, PRPS1, USP1, ATAD2, CDKN1B, CDC25A, CKS1B, LBR, PDS5B, EZH2, XPO1, IPO7, PAICS, MKI67, SRSF1, MCM4, TIMELESS, WEE1, KIF22, HNRNPD, MELK, SYNCRIP, RFC3, POLE, AURKA, NUP205, LMNB1, E2F8, ANP32E, UBR7, CHEK2, DNMT1, RNASEH2A, KIF4A, RANBP1, CDCA8, MSH2, RFC1, LYAR, CIT, BUB1B, TRA2B, TRIP13, BRCA2, RFC2, NOLC1, PHF5A, DUT, HMGB2, PAN2, MCM3, HMGA1, CTCF, PRKDC, PA2G4, BRCA1, KIF2C, POLA2, UBE2S, AURKB, BIRC5, KIF18B, RPA3, LIG1, TCF19, PSIP1, SPC25, ILF3, CBX5, GINS1, UBE2T, CCNB2, SMC4, CKS2, HELLS, DLGAP5, SUV39H1, TACC3, GINS4, DEK, PSMC3IP, ORC6, CENPM, CDC20, NASP, SMC6, TIPIN, HMMR, NAP1L1, TMPO, TOP2A, RPA1, NOP56, MCM5, SMC1A, RACGAP1, MYC, MAD2L1, MMS22L, POLD3, POLD2, UNG, PLK4, SMC3, TP53, DEPDC1, PTTG1, ESPL1, HMGB3, SNRPB, MCM7, MCM2, KPNA2, MTHFD2, DSCC1, WDR90, PNN, NUDT21, NCAPD2, PLK1, CDK1, RAD21, BARD1, ING3, CDCA3, STMN1, NUP153

Column: sxac090_suppl_supplementary_tables.xlsx-Table_10-Identifier
Caption: identified 8955 genes significantly differentially expressed ≥2-fold between at least 1 pair of conditions (**Supplemental Table S1**)  Click here for additional data file
Genes (130): TACC3, KIF2C, PLK1, FBXO5, GINS2, RBL1, NASP, MCM6, UBE2C, INCENP, KIF23, NEK2, HMGA1, AURKB, SRSF1, EZH2, RACGAP1, KIF11, CDC45, CHAF1A, RAD21, ATRX, PLK4, E2F1, BUB3, MEIS2, SMC1A, MCM5, TRA2B, HMGN2, KPNA2, SUV39H1, MCM3, POLQ, CDKN3, CDC25A, AURKA, KIF20B, NUCLEOLIN, PRIM2, PRP4K, MEIS1, CDKN2C, ILF3, CHEK1, DKC1, DBF4, CCNB2, STIL, NUSAP1, TMPO, HMMR, LIG3, MCM2, MTF2, PRC1, E2F2, BUB1, MYC, RAD54L, CTCF, TROAP, CDC25B, MAD2L1, BARD1, CASP8AP2, PRMT5, CCNF, SMC4, HMGB3, MNAT1, HNRNPD, RPA2, STMN1, CDC20, CDK1, TLE3, SYNCRIP, TOP2A, PDS5B, UCK2, LMNB1, KIF22, NUMA1, FOXN3, ODF2, TTK, SMC2, CCNA2, RPS6KA5, CCND1, PML, KATNA1, KIF4A, XPO1, BIRC5, UBE2S, EFNA5, LBR, CENPE, SLC7A1, ORC5, CKS2, CENPF, SRSF10, EXO1, KIF15, SNRPD1, ESPL1, CDKN1B, WRN, PTTG1, YTHDC1, G3BP1, BRCA2, MKI67, TRAIP, TPX2, NOLC1, CDC6, POLE, SMARCC1, CENPA, PBK, CBX1, SAP30, DR1, CDC7, NDC80, CKS1B

Column: sxac090_suppl_supplementary_tables.xlsx-Table_11-Identifier
Caption: identified 8955 genes significantly differentially expressed ≥2-fold between at least 1 pair of conditions (**Supplemental Table S1**)  Click here for additional data file
Genes (130): MAD2L1, RPS2, SYNCRIP, DDX21, YWHAE, NOLC1, RUVBL2, CBX3, CCT3, RANBP1, G3BP1, XRCC6, GLO1, LSM7, RPLP0, ORC2, HNRNPC, RPL22, EIF3B, DUT, PABPC1, PTGES3, SERBP1, SMARCC1, RSL1D1, DEK, RPS6, RPL6, CCNA2, CCT5, EEF1B2, XPOT, PABPC4, VBP1, FBL, SNRPA, HNRNPA3, EIF4H, IMPDH2, KPNA2, SF3B3, MCM5, SF3A1, HNRNPD, USP1, DHX15, UBE2E1, CLNS1A, HDGF, MCM2, PA2G4, HPRT1, CYC1, RRP9, CDC45, RPL14, SRSF7, MCM4, CCT4, MRPL9, PWP1, NDUFAB1, EIF1AX, PGK1, NPM1, XPO1, HDAC2, NHP2, NAP1L1, SNRPB2, EXOSC7, RFC4, RPL18, KPNB1, HDDC2, PPM1G, HNRNPU, RPL34, CNBP, HSPD1, PCBP1, TRA2B, PHB2, ABCE1, HNRNPA1, POLE3, NOP56, HNRNPR, PCNA, APEX1, ILF2, TYMS, CCT2, RPS5, SNRPD1, RNPS1, MYC, MCM7, UBA2, RRM1, EIF4E, SRSF1, TRIM28, MCM6, SNRPD2, RAN, LSM2, EIF3D, POLD2, LDHA, HNRNPA2B1, DDX18, SRSF3, U2AF1, EIF2S2, SNRPA1, HSP90AB1, RPS3, ACP1, CDC20, PRPS2, CAD, CUL1, MRPS18B, BUB3, SSB, GNL3, ERH, C1QBP, SET

Column: sxac090_suppl_supplementary_tables.xlsx-Table_13-Identifier
Caption: identified 8955 genes significantly differentially expressed ≥2-fold between at least 1 pair of conditions (**Supplemental Table S1**)  Click here for additional data file
Genes (58): SERPINF2, AGRN, CAPN2, BMP1, ACAN, MMP14, CD44, MPZL3, LAMA5, CAPN1, ITGAL, VWA1, SPINT1, VTN, ITGA3, ABCA1, A2M, ITGA2, ADAMTSL5, SPOCK2, ITGB3, APOE, ABCA7, APOC1, LCP1, FGA, THBS1, CTSK, ITGA1, ALB, ADAM19, SOAT1, LOXL4, LAMA1, SERPINE1, CSGALNACT1, EXOC8, MATN3, APOB, FURIN, ITGA5, SCARB1, LAMA3, LTBP3, LPCAT3, RIC8A, ECM2, FLRT2, CTSL, TNF, ITGAV, PLOD3, LAMC1, DGAT1, SULF2, CAV1, ITGAE, CAV2

Column: sxac090_suppl_supplementary_tables.xlsx-Table_14-Identifier
Caption: identified 8955 genes significantly differentially expressed ≥2-fold between at least 1 pair of conditions (**Supplemental Table S1**)  Click here for additional data file
Genes (55): RHOD, TPM4, TTN, MICALL2, XIRP1, MYO1A, LIMA1, MSRB1, ACTA1, CORO7, ARPC5, CALD1, PLA2G1B, NRAP, SPIRE1, CDC42EP2, TNFAIP1, SHROOM3, RHOC, ARPC5L, PTK2B, MICAL2, TMSB10, MICAL1, RFLNA, ARPC4, GAS2L1, ARRB1, MYO1C, ACTN1, PSTPIP2, AVIL, LCP1, RHOBTB1, ZYX, WDR1, SHROOM1, FLNA, HIP1R, PLS3, DIAPH1, CAPG, RND1, VASP, MYO1D, MYO1B, CTTN, JAK2, MICAL3, RHOF, VIL1, MYO5C, CORO1B, CFL1, ARPC1B

Column: sxac090_suppl_supplementary_tables.xlsx-Table_15-Identifier
Caption: identified 8955 genes significantly differentially expressed ≥2-fold between at least 1 pair of conditions (**Supplemental Table S1**)  Click here for additional data file
Genes (36): PTK2B, VASP, ITGA2, MICALL2, ACTN1, GJB1, CD151, PLEC, CRB3, FLNA, OCLN, VCL, GJD3, DST, FBLIM1, TLN1, HEG1, CLDN7, ESAM, CDH12, CLDN2, CLDN23, LAMC1, WDR1, RHOD, ITGA5, MYO9A, RHOC, CORO2B, LIMS2, FLNC, CTTN, TAOK2, THSD1, NR1H4, LAMA3

Column: sxac090_suppl_supplementary_tables.xlsx-Table_16-Identifier
Caption: identified 8955 genes significantly differentially expressed ≥2-fold between at least 1 pair of conditions (**Supplemental Table S1**)  Click here for additional data file
Genes (20): ADAM9, TLN1, LAMA5, ITGA5, ITGA3, ANGPTL3, DST, ITGAL, PTK2B, ITGA1, FYB2, ITGAV, CCM2, ITGB3, ITGAE, ISG15, ZYX, CEACAM1, ITGA2, MYH9

Column: sxac090_suppl_supplementary_tables.xlsx-Table_17-Identifier
Caption: identified 8955 genes significantly differentially expressed ≥2-fold between at least 1 pair of conditions (**Supplemental Table S1**)  Click here for additional data file
Genes (69): FGA, SERPINA10, TDO2, IYD, HP, UGT2B4, SERPINA5, PNPLA3, FABP1, C8B, APOH, HPX, HABP2, APOF, CAT, DGAT2, F13B, C8A, CYP3A5, CYP27A1, CFB, C3, PAH, F7, APOC3, APOC1, HPD, CES1, HGD, FGG, HPR, MOGAT3, CPS1, APOE, FMO1, ACSL1, APOA2, SULT2A1, SERPINF2, TTR, DGAT1, AKR1C1, APOB, APOA4, AADAC, C4BPB, SERPINE1, EPHX1, LIPC, APOA1, CYP2C18, F10, AKR1D1, PROZ, BAAT, FGB, SULT1B1, NAT1, PCBD1, CFH, SERPINA7, MOGAT2, KNG1, C5, AFM, CYP2C9, SERPINA4, ALB, ACOX2

Column: sxac090_suppl_supplementary_tables.xlsx-Table_18-Identifier
Caption: identified 8955 genes significantly differentially expressed ≥2-fold between at least 1 pair of conditions (**Supplemental Table S1**)  Click here for additional data file
Genes (316): POLD3, RRM1, PABPC1, USP1, SNRPB2, KPNB1, SNRPD2, DLGAP5, TROAP, NUMA1, TLE3, NCAPD2, TRAIP, SRSF1, CTCF, HSP90AB1, RPS5, RRP9, DEK, RPS6KA5, PTTG1, HMMR, PA2G4, FBXO5, PAICS, E2F1, ATRX, BUB3, CKS1B, FOXN3, C1QBP, XRCC6, SNRPD1, NPM1, WRN, MMS22L, RPS3, SMC2, TP53, CENPF, EIF3D, YTHDC1, SMC4, XPOT, CDC7, CAD, MTHFD2, TRIP13, KATNA1, POLD1, KIF15, CCNF, RFC2, RPL6, CCP110, ORC2, DSCC1, PWP1, MCM3, BRCA2, RPS2, TACC3, ESPL1, GNL3, HNRNPR, MSH2, NUP205, TIMELESS, KIF20B, RPL22, CHAF1A, STIL, ANP32E, PRPS2, ORC6, RPA3, UCK2, MEIS1, CDC25B, BRCA1, EFNA5, SUV39H1, CUL1, PPM1G, IMPDH2, SLC7A1, PHB2, ODF2, POLQ, RAD51AP1, EXOSC7, SERBP1, INCENP, HDDC2, BUB1, DNMT1, CDC20, ILF3, CENPA, RAN, KPNA2, EIF2S2, NEK2, RPLP0, RUVBL2, MYC, SET, LSM2, UBE2C, U2AF1, PBK, EIF1AX, PRKDC, LDHA, CCT4, NHP2, BUB1B, SYNCRIP, PML, CDC25A, RAD21, HNRNPA2B1, CDKN2C, CDCA3, POLE, E2F8, PRPS1, HDAC2, RPL14, KIF2C, ATAD2, HNRNPC, KIF23, SMC6, LMNB1, PRMT5, NDC80, XPO1, WDR90, NOP56, UBE2E1, ILF2, ASF1B, PNN, UBE2S, TFRC, CENPE, CSE1L, HMGN2, CASP8AP2, RNASEH2A, LYAR, MCM7, KIF4A, MRPS18B, NDUFAB1, IPO7, SSB, SMC1A, SMC3, TIPIN, NUP153, PCBP1, TMPO, TRA2B, EIF4H, PCNA, HMGA1, HSPD1, CDK1, CHEK1, UBE2T, SNRPB, UBR7, ACP1, TPX2, CCND1, HMGB2, RFC1, SNRPA1, NAP1L1, RPL34, SRSF10, E2F2, MEIS2, RPA1, TCF19, CDC45, DEPDC1, MXD3, NASP, PRP4K, VBP1, HMGB3, PAN2, NUCLEOLIN, LIG1, LIG3, PRIM2, MCM5, PABPC4, PDS5B, GLO1, RACGAP1, POLD2, DBF4, MNAT1, NUDT21, PTGES3, CBX5, CCNB2, MRPL9, CNBP, MCM2, PGK1, NUP107, AURKB, LSM7, HNRNPA1, CYC1, RANBP1, DDX21, PMS2, WEE1, AURKA, RFC4, SSRP1, RPA2, RFC3, STMN1, SMARCC1, EXOSC8, MKI67, EEF1B2, YWHAE, GINS4, ORC5, KIF22, CCNA2, TRIM28, RBL1, POLE3, SPC25, CLNS1A, EXO1, BARD1, SRSF7, PLK1, FBL, SRSF3, CENPM, SAP30, NOLC1, MTF2, SPC24, MAD2L1, HPRT1, CDC6, PRC1, KIF11, RAD54L, HNRNPA3, CIT, RPS6, BIRC5, G3BP1, HDGF, NUSAP1, ABCE1, CDKN3, CDCA8, DKC1, CCT5, DR1, EZH2, DUT, CDKN1B, SF3A1, RSL1D1, CCT3, DHX15, CBX1, ERH, MELK, RNPS1, MCM4, MCM6, APEX1, HNRNPD, ING3, CBX3, SF3B3, TTK, HNRNPU, GINS1, SNRPA, CCT2, GINS2, HELLS, TYMS, EIF3B, UBA2, EIF4E, KIF18B, LBR, PHF5A, CHEK2, PSMC3IP, TOP2A, PLK4, CKS2, DDX18, UNG, RPL18, POLA2, PSIP1

Column: sxac090_suppl_supplementary_tables.xlsx-Table_19-Identifier
Caption: identified 8955 genes significantly differentially expressed ≥2-fold between at least 1 pair of conditions (**Supplemental Table S1**)  Click here for additional data file
Genes (142): ITGAE, FLNA, ECM2, JAK2, SERPINE1, DST, SULF2, PLS3, APOC1, NR1H4, LIMS2, LAMA3, SERPINF2, CFL1, CAPN1, ITGAV, EXOC8, SPINT1, ITGA1, ZYX, CD151, PSTPIP2, SPOCK2, MYO1B, ADAM9, TMSB10, TAOK2, MATN3, HEG1, ABCA1, DGAT1, CORO1B, VIL1, ABCA7, AVIL, CAPG, CDC42EP2, LTBP3, ARPC5, OCLN, MICALL2, ARPC4, CORO2B, WDR1, ITGAL, SPIRE1, CLDN23, FYB2, CRB3, TPM4, ACAN, XIRP1, GJD3, SHROOM3, HIP1R, MYO1A, ADAM19, SCARB1, LCP1, MMP14, DIAPH1, ARRB1, CD44, THBS1, RFLNA, RHOBTB1, TLN1, TNFAIP1, CALD1, VASP, LAMC1, MYO1D, CLDN7, ITGA2, CLDN2, CTSL, THSD1, LAMA1, ACTA1, NRAP, MICAL1, FBLIM1, CEACAM1, APOE, PLA2G1B, ITGA5, CAV2, ESAM, PTK2B, RIC8A, ITGB3, PLOD3, VWA1, ANGPTL3, ITGA3, RHOD, FLNC, CAPN2, PLEC, AGRN, BMP1, MYO1C, ALB, LIMA1, ADAMTSL5, FURIN, CAV1, MYH9, RHOF, FLRT2, VCL, LOXL4, ACTN1, APOB, MYO9A, CORO7, SOAT1, CTSK, LPCAT3, MYO5C, MSRB1, LAMA5, GAS2L1, MICAL3, CTTN, GJB1, CCM2, FGA, VTN, MICAL2, CDH12, TTN, RHOC, SHROOM1, ISG15, ARPC1B, RND1, CSGALNACT1, A2M, MPZL3, ARPC5L, TNF

Column: sxac090_suppl_supplementary_material.docx-0-Gene_name
Caption: (Corning Life Science, Glendale, AZ) using established protocols27,28 and described in more detail in **Supplemental Methods**  Click here for additional data file
Genes (18): C3, ALB, AFP, APOB, CYP2C9, TTR, F7, DLK1, BAAT, TDO2, CYP3A7, ASGR1, CYP3A4, CYP1A1, CYP1A2, CYP2D6, HNF4A, CYP3A5
